Source: Rummagene, which extracts columns of genes from supplementary tables. Genes are given as human symbols even where the study used another organism, and not in the table's order.

Genes (562): A2ML1, ABAT, ABCC10, ABCD3, ABHD17C, ABHD18, ABLIM1, ABTB2, ACADM, ACOX1, ADCY3, ADGRF1, ADIPOR2, AFDN, AGFG2, AIF1L, ALDH3A2, AMN, ANAPC4, ANKRD36C, AP1G2, APOL3, ARG2, ARHGAP32, ARHGAP5, ARHGEF12, ARL6IP6, ASCC2, ASF1B, ATAD3B, ATG14, ATG9B, ATMIN, ATOSA, ATP10B, ATP1B1, B3GALT5, B3GAT3, B3GNT3, BAIAP2, BCAS1, BCS1L, BEX4, BLM, BMAL2, BMPR2, BNIP3, BRD9, C1QA, C1QB, C1orf116, C6orf132, CABIN1, CALHM6, CAPN1, CAPN2, CAPN5, CARHSP1, CAST, CCDC14, CCDC186, CCDC6, CCDC69, CCDC85C, CCNC, CCNG2, CCR5, CD163, CD300E, CD36, CD38, CD40, CD47, CD59, CD72, CD84, CD86, CDCA7, CDK2AP2, CDKN1C, CDKN2A, CDKN2B, CDS1, CEACAM5, CEACAM6, CEACAM7, CEP164, CGAS, CGNL1, CHP1, CIITA, CITED2, CKAP5, CLDN12, CLEC10A, CLIP1, CLPX, CLTB, CMTR1, CNTRL, COG5, COLGALT1, CPNE3, CPSF1, CPVL, CRB3, CRISP3, CRY2, CRYBG2, CRYM, CSNK1E, CTLA4, CTNNA1, CTNND1, CTTNBP2NL, CUX1, CX3CL1, CXADR, CXCL10, CXCL9, DBP, DDX56, DEAF1, DEFB4A, DERA, DHPS, DHRS3, DHX32, DNMT1, DPY19L1, DSP, DSTN, DUOX2, DUOXA1, DUOXA2, DUSP12, DUSP4, DUSP5, ECM1, EDC4, EDEM2, EEIG1, EHF, EIF4EBP2, ELF3, EMC1, EME1, EPHA2, EPSTI1, ERBB3, ERRFI1, ESRRA, ETV7, EXO5, EXOSC9, EXPH5, FABP5, FAM222B, FAM3D, FANCI, FASTKD4, FBXL6, FBXO28, FBXO32, FBXW11, FEN1, FNBP1L, FOXC1, FPGS, FRK, FSD1L, FSTL1, FUT2, FUT3, FUT4, FUT6, GABRP, GAK, GALNT1, GALNT6, GART, GATM, GBP4, GCNT3, GIMAP6, GIMAP8, GIPC1, GLTP, GNB4, GNE, GNG12, GOLPH3L, GPR153, GPR34, GPRC5A, GPX3, GRAMD1C, GRB7, GRHL1, H1-5, H2AC13, H2AJ, H3C13, HASPIN, HAVCR2, HEATR6, HEBP2, HECTD1, HEXB, HEXD, HIGD1A, HLA-DMB, HMOX1, HOMEZ, HSBP1L1, HVCN1, IDUA, IFI35, IKBKE, IL15RA, ILF3, INO80C, INO80E, INTS3, IRF3, IRF8, IVL, JMY, JUP, KAZN, KCNN4, KCTD11, KCTD13, KCTD3, KIF11, KIFC2, KLHDC10, KLK10, KLK8, KPNA2, KRT23, LAIR1, LAP3, LCN2, LDAF1, LGALS3, LILRB1, LIPA, LMF2, LMNB2, LMO7, LMTK2, LNX1, LOXL3, LRATD2, LRRC8A, LYNX1, LYPD2, LYPLA1, LZTR1, MACC1, MACO1, MAN2C1, MAP3K9, MAPK8, MBNL2, MCM3AP, MCM6, MCU, MCUB, MCUR1, MIEN1, MIIP, MLH1, MMP24, MRC1, MROH6, MRPS10, MRTO4, MS4A6A, MS4A7, MTDH, MTHFD2, MTMR9, MTUS1, MUC20, MUC21, MUC22, MUC4, MYBBP1A, MYC, MYO5B, NASP, NBR1, NCAPG, NCAPH2, NCBP1, NCCRP1, NCK2, NCKAP1, NDFIP2, NDRG2, NDUFB11, NEBL, NEDD1, NETO2, NGFR, NHERF2, NIBAN2, NINL, NIPAL2, NME7, NOD1, NOL8, NOP56, NPLOC4, NR1D1, NR1D2, NRROS, NUP210, NUP88, NUP93, ODF2, OLFM4, OSBPL9, P2RX7, PABPC1, PADI1, PAFAH2, PALLD, PALS1, PARD6B, PARP12, PAXBP1, PCBP1, PCDH1, PCNX2, PDCD6, PDIA3, PDLIM5, PDP1, PDZD2, PDZK1IP1, PEBP1, PER2, PERP, PEX13, PHACTR2, PHACTR4, PHF19, PI4K2B, PINK1, PITX1, PLA2G7, PLS1, PLS3, PLXNA3, PML, PMP22, PNKP, POLG, PPDPF, PPIH, PPP1R3C, PPP2CB, PRDM1, PRKCZ, PROM2, PRPF3, PRSS22, PRSS27, PRSS8, PRXL2C, PSMB10, PSMB8, PSMC6, PSME2, PSPC1, PTGR1, PTPN3, PTTG1IP, PVR, PWWP2B, PXDC1, PYCR2, RAB11A, RAB11FIP5, RAB5B, RAB9A, RANBP9, RASAL2, RBCK1, RBM15, RBM26, RBM6, RBMS2, RECQL, RFC2, RHOT2, RIF1, RIPK4, RMI2, RNASE7, RND3, RNF141, RNF168, RNF169, RNF213, RNF31, RPL39L, RREB1, S1PR2, SACK1A, SAR1B, SASH1, SCEL, SCNN1A, SCNN1B, SCP2, SDC1, SDCBP2, SDHA, SDHD, SECISBP2L, SERTAD2, SGTA, SH2D1B, SH3BGRL2, SH3D19, SH3PXD2A, SH3YL1, SHFL, SLAMF8, SLC15A2, SLC1A3, SLC1A4, SLC22A23, SLC25A19, SLC25A23, SLC27A3, SLC29A1, SLC2A6, SLC35A3, SLC4A7, SLC5A6, SLC6A14, SLCO4A1, SLF2, SLFN11, SLK, SMC1A, SMC6, SMIM5, SNRK, SNRNP200, SNTB1, SNX33, SNX9, SOAT1, SORD, SORT1, SOX4, SPAG1, SPECC1L, SPINK5, SPINT1, SPNS2, SPRR1B, SPRR2A, SPRR3, SRD5A3, SREK1IP1, SRGAP1, SSBP3, STAB1, STAP2, STAT1, STK24, STK39, SUSD1, TAB3, TAPBPL, TASOR2, TCERG1, TCOF1, TCP11L2, TDP1, TEAD1, TEDC1, TEF, TENT4A, TFPI2, TGFA, THADA, THOC1, THRA, TICAM1, TJP1, TJP2, TJP3, TMBIM1, TMED3, TMEM175, TMEM59, TMEM80, TMOD3, TMPRSS11A, TMPRSS11D, TMPRSS11E, TMPRSS2, TMPRSS4, TOB1, TOPBP1, TOR1AIP2, TPRG1L, TPX2, TRAF4, TRIM2, TRIM27, TRIM29, TRIP10, TRMT1, TRMT6, TSC22D2, TST, TTC22, TTC9, TUBA1B, TUBB6, TWF1, U2AF2, UBE2G1, UBL3, UGGT1, UHRF2, ULK3, USP46, USP53, USP54, USP6NL, UTP6, VASN, VSIG4, WARS1, WASL, WDR13, WDR45B, WDR7, XDH, XRCC3, YES1, YIF1B, YPEL2, ZC3H12D, ZDHHC13, ZFYVE1, ZNF141, ZNF185, ZNF555, ZNF562, ZNF732, ZSWIM4
Column: jciinsight-11-201060-s339.xlsx-ST-31-Unnamed_1

Genes (2016): A1CF, A4GALT, ABCA10, ABCA2, ABCD2, ABHD13, ABI3, ABLIM2, ABLIM3, ABO, ACAP1, ACD, ACE2, ACER1, ACMSD, ACOT11, ACOT4, ACOT9, ACP5, ACSL1, ACSL4, ACSM2A, ACSM2B, ACTN1, ACTR3C, ACY1, ACY3, ADAM12, ADAM18, ADAM19, ADAM33, ADAMTS17, ADCY7, ADCY9, ADGRG6, ADGRL2, ADI1, ADIRF, ADM2, ADORA2B, ADPGK, ADSS1, AFAP1L1, AFM, AFMID, AFP, AGAP2, AGER, AGMAT, AGO2, AGO3, AGT, AGXT, AGXT2, AHCTF1, AHCY, AHDC1, AHSA1, AIDA, AJUBA, AK3, AK4, AKAP6, AKNA, AKNAD1, AKR7A3, AKT1S1, ALAD, ALB, ALDH1L1, ALDH3A1, ALDH6A1, ALDH8A1, ALDOB, ALG10B, ALG8, ALKBH7, ALOX5, ALPK3, AMBN, AMBRA1, AMIGO2, AMOTL1, AMOTL2, ANAPC5, ANKDD1B, ANKRD10, ANKRD31, ANKRD44, ANKRD46, ANKRD49, ANKRD62, ANKS4B, ANO2, ANO8, ANP32E, ANXA2R, ANXA5, ANXA6, AOAH, AOX1, AP1M1, AP1S2, AP2B1, APBB1IP, APEX1, APH1B, APLN, APMAP, APOBEC3C, APOBEC3D, APOBEC3F, APOBEC3G, APOBEC3H, APOH, APOL1, APOL2, APOL6, APPL1, AQP7, ARHGAP10, ARHGAP12, ARHGAP15, ARHGAP17, ARHGAP21, ARHGAP25, ARHGAP28, ARHGAP4, ARHGAP45, ARHGAP9, ARHGEF1, ARHGEF10L, ARHGEF16, ARHGEF17, ARHGEF3, ARHGEF6, ARID5A, ARID5B, ARL13B, ARL6IP5, ARMH1, ARMH4, ARNT2, ARPC1B, ARRB2, ARTN, ASAP2, ASAP3, ASB15, ASB2, ASB9, ASMTL, ASPDH, ASPG, ATAD2B, ATF2, ATF6, ATG16L1, ATM, ATN1, ATP10D, ATP11C, ATP12A, ATP13A2, ATP1B3, ATP2A3, ATP2B4, ATP2C1, ATP5F1E, ATP6V0A2, ATP6V0A4, ATP6V1B1, ATP8A1, ATP8B2, ATP9A, ATXN1, ATXN2, ATXN7, AUP1, AVPR1A, AXIN1, AZGP1, B2M, BACE2, BACH2, BAK1, BAX, BBC3, BBOX1, BBS7, BCAP29, BCAR1, BCL11B, BCL2L2, BCL9L, BCLAF1, BCR, BDKRB2, BFAR, BHMT, BHMT2, BICDL1, BICDL2, BIN2, BIRC2, BIRC6, BLNK, BLOC1S2, BLTP1, BNIPL, BOK, BOLA1, BRAT1, BRD7, BRPF3, BSND, BSPRY, BST2, BTBD7, BTC, BTN2A2, BTN3A1, BTN3A2, BTN3A3, BTRC, BUB3, C10orf67, C11orf21, C11orf68, C11orf91, C16orf89, C1QTNF9B, C1orf162, C1orf210, C1orf216, C1orf226, C1orf94, C22orf42, C2orf72, C4orf46, C5orf15, C6orf47, C8orf74, CA13, CA3, CABLES1, CACFD1, CACHD1, CACNB1, CACNG3, CALB2, CALCOCO2, CALHM2, CALM2, CALML3, CAMK2N1, CAMK4, CAMSAP1, CAMSAP2, CAMSAP3, CAPN10, CARD11, CARD14, CARD8, CARS2, CASP1, CASP8, CBFB, CBX3, CCAR1, CCDC117, CCDC120, CCDC127, CCDC159, CCDC22, CCDC82, CCDC9B, CCL5, CCM2, CCND2, CCNYL1, CCR2, CCSAP, CCT5, CD101, CD1D, CD2, CD200R1L, CD226, CD247, CD27, CD28, CD37, CD3D, CD3E, CD3G, CD4, CD44, CD48, CD5, CD52, CD53, CD58, CD6, CD69, CD7, CD70, CD74, CD8A, CD8B, CD96, CDC123, CDC14A, CDC42BPB, CDC42SE2, CDC73, CDCP1, CDK17, CDK5RAP3, CDK6, CDS2, CEBPZ, CELF1, CELF2, CELSR1, CEP120, CEP57, CEP85L, CEPT1, CERS5, CFAP20DC, CFAP90, CFAP96, CFL2, CGREF1, CHAC1, CHKB, CHML, CHMP4C, CHMP7, CHP2, CHPF2, CHRM4, CHST11, CHST4, CHURC1, CIMAP1B, CIMAP2, CIMIP2B, CKB, CLC, CLCNKB, CLDN15, CLDN16, CLDN2, CLDN22, CLEC18B, CLEC2D, CLIC1, CLSTN3, CMBL, CMTM3, CNBP, CNIH3, CNKSR3, CNN3, CNOT6L, CNPY3, COBL, COLGALT2, COPB1, CORO1A, CORO7, COTL1, CPA1, CPA4, CPM, CPNE1, CPQ, CPSF6, CPT1B, CRABP1, CRAT, CRISPLD2, CRLF3, CRMP1, CRPPA, CRYBG3, CRYL1, CSAD, CSDC2, CSF1, CSGALNACT2, CSNK1G3, CST6, CTC1, CTIF, CTNNBIP1, CTSC, CTSV, CTSW, CTTN, CTTNBP2, CTXN3, CUBN, CWF19L1, CXCL14, CXCR6, CXXC5, CXorf38, CYB5B, CYBA, CYBB, CYBC1, CYLD, CYP17A1, CYP26B1, CYP2C9, CYP39A1, CYP46A1, CYP4A11, CYP4F2, CYP4Z1, CYP8B1, CYRIA, CYS1, CYTH2, CYTIP, DAAM1, DACT2, DAO, DBF4, DBNDD1, DCAF16, DCK, DCTN5, DDC, DDHD1, DDR1, DDX18, DDX21, DDX24, DDX27, DDX39A, DDX39B, DDX46, DDX5, DDX60L, DECR2, DEF6, DEGS1, DEK, DENND2D, DENND4B, DEPP1, DERL1, DGKA, DGKD, DGKI, DGKZ, DGLUCY, DGUOK, DHDH, DHX15, DHX16, DHX36, DHX38, DIO1, DIO2, DIP2A, DIP2C, DKC1, DLGAP1, DLK2, DLX5, DMGDH, DMPK, DMTF1, DNAAF6, DNAH1, DNAJB14, DNAJC10, DNAJC15, DNAJC22, DNAJC28, DNMT3A, DOCK1, DOCK10, DOCK11, DOCK2, DOCK8, DOCK9, DOK2, DOP1B, DPEP1, DPF2, DPM1, DPP6, DPP8, DPYS, DR1, DRC4, DSG1, DTX1, DTX3L, DUS2, DUSP3, DUSP8, DUSP9, DUT, DXO, DYNC1LI1, DZIP1, E2F4, ECHDC2, ECHDC3, ECI1, EDIL3, EDRF1, EEF1A2, EEIG2, EFHD1, EFNB2, EGFLAM, EGLN3, EGR2, EHHADH, EID2B, EIF2S1, EIF2S3, EIF4E1B, ELMO1, ELOVL5, EMB, EMILIN2, EML1, EML2, EML4, EMP3, ENO3, ENPEP, ENPP6, ENTPD1, ENY2, EOMES, EPAS1, EPB41L4A, EPHA1, EPHB3, EPN1, EPN3, EPS8L2, ERAP2, ERCC2, ERGIC2, ERICH4, ERO1B, ESRP1, ESRRG, ESYT1, ETNK1, ETNK2, ETNPPL, ETS1, EVC, EVI2A, EVI2B, EVI5L, EVL, EVPL, EWSR1, EXOC6, EXOC6B, EYA2, FABP1, FABP3, FAM111A, FAM114A1, FAM135A, FAM13C, FAM149A, FAM151A, FAM162A, FAM167A, FAM180A, FAM184B, FAM193B, FAM222A, FAM47E, FAM50A, FAM53B, FAM78A, FANCA, FANK1, FAR2, FARP1, FBP2, FBXO27, FBXW10B, FCAMR, FCGR2B, FCGR3A, FCHO1, FCMR, FCN1, FERMT3, FES, FGD3, FGD6, FGF22, FGG, FGL2, FHL2, FHOD1, FKBP11, FKBP3, FKBP5, FKBP9, FLG2, FLI1, FLNA, FLOT2, FLVCR1, FMNL1, FMO1, FMO2, FMO3, FMO4, FNBP1, FNTA, FOLR2, FOXC2, FOXN1, FOXN2, FRMD7, FTCD, FTSJ1, FUBP1, FUT8, FYB1, FYCO1, FYN, FZD7, G3BP1, GAB3, GABPB1, GABRA3, GABRQ, GADD45A, GALE, GALNT10, GALNT2, GALNT7, GAREM1, GBP1, GBP2, GBP5, GC, GCAT, GCGR, GCHFR, GCM2, GCNT1, GDF6, GDPD5, GFI1, GFOD1, GFOD2, GGACT, GGT6, GIMAP1, GIMAP2, GIMAP4, GIMAP7, GIT1, GLE1, GLI1, GLI3, GLIPR1, GLIPR2, GLIS2, GLOD5, GLYAT, GLYATL1, GMFG, GNA11, GNA13, GNG2, GNL2, GNL3L, GNLY, GNPTAB, GOLGA6L9, GOLGA8B, GOLT1B, GPAT4, GPATCH2L, GPD1, GPER1, GPN2, GPR137, GPR137C, GPR171, GPR174, GPR183, GPR68, GPR82, GPRIN3, GPSM2, GPSM3, GPT2, GPX2, GRAMD2A, GRAP2, GREB1, GRIA3, GRIK4, GRIN2B, GRIPAP1, GRK3, GRK6, GSC, GSDMB, GSDMC, GSDMD, GSTA1, GSTA2, GTF2H2, GTF2IRD1, GTPBP6, GULP1, GYG1, GZMA, GZMB, GZMK, H1-0, H1-3, H1-4, H2AC20, H2AC21, H2BC13, H2BC15, H2BC18, H4C11, HACD4, HAGHL, HAO2, HAUS6, HCLS1, HCN1, HCN3, HCST, HDAC10, HDAC11, HDAC4, HDHD3, HEATR1, HEBP1, HELB, HELZ, HEMK1, HENMT1, HEPACAM, HEPHL1, HERC1, HERPUD2, HHEX, HHLA1, HINT2, HLA-A, HLA-B, HLA-C, HLA-DMA, HLA-DPA1, HLA-DPB1, HLA-DQA1, HLA-DQB1, HLA-DRA, HLA-DRB1, HLA-F, HMG20B, HMGB1, HMGB2, HMGCL, HMGN2, HMGN4, HMX2, HNF4A, HNRNPA1, HNRNPA2B1, HNRNPH1, HNRNPR, HOGA1, HOOK1, HOXA1, HOXA10, HOXA11, HOXA13, HOXA4, HOXA5, HOXA9, HPD, HPS3, HR, HRG, HRH1, HS3ST6, HSPA13, HTR2C, HTRA2, HUS1, HYKK, IAH1, ICAM2, ICAM3, ICE1, ICMT, ICOS, ID2, IDH2, IFI16, IFI27L2, IFIT2, IFITM1, IFITM3, IFNG, IFNL3, IGFBP4, IGFBP5, IGFN1, IKBIP, IKZF1, IKZF3, IL10RA, IL12RB1, IL16, IL17RA, IL17RC, IL18R1, IL21R, IL27RA, IL2RA, IL2RB, IL31, IL32, IL33R, IL3RA, ILK, IMP3, IMPDH1, IMPDH2, INAVA, INPP4A, INPP5B, INPP5D, INPP5J, INSR, INSRR, INTS6L, INTS8, INTU, IPCEF1, IQCB1, IQGAP2, IQSEC2, IRF1, IRF2, IRF4, IRF5, IRS1, ISG20, ISLR, ISM1, ITGA2, ITGA4, ITGAE, ITGAL, ITGAM, ITGB1BP1, ITGB2, ITGB5, ITGB7, ITGB8, ITK, ITM2A, ITPKB, ITPR2, ITSN1, IYD, JADE1, JADE3, JAGN1, JAK3, JAML, JMJD8, KANK2, KANSL2, KBTBD12, KBTBD8, KCNA3, KCNC2, KCND3, KCNE1, KCNE2, KCNG3, KCNG4, KCNIP1, KCNJ2, KCNK10, KCTD1, KCTD7, KDF1, KDM5A, KHDRBS1, KHK, KIAA0040, KIAA1191, KIAA1217, KIAA1958, KIF1C, KIF21A, KIF21B, KIFC3, KLC1, KLF15, KLF4, KLF5, KLF8, KLHDC3, KLHDC8A, KLHDC8B, KLHL15, KLHL6, KLK1, KLK11, KLK14, KLK6, KLRB1, KLRC1, KLRC2, KLRD1, KRT1, KRT2, KRT33B, KRT9, KRTDAP, L3MBTL3, LAD1, LAMTOR4, LAPTM5, LARP7, LAX1, LBH, LBR, LCE1B, LCE1C, LCE2B, LCE2D, LCK, LCP1, LDHD, LDLRAD4, LEF1, LENG1, LENG8, LEPROT, LEPROTL1, LFNG, LIMCH1, LIMD1, LIMD2, LIX1L, LMAN2, LMNB1, LMOD1, LNPEP, LNX2, LPAR6, LPCAT3, LPGAT1, LPXN, LRCH3, LRP2, LRRC1, LRRC14B, LRRC20, LRRC52, LRRC75B, LRRC8B, LRRC8C, LSM11, LSM7, LTB, LUC7L3, LY6G5C, LY86, LY9, LYAR, LYSMD2, LYZ, LZTS3, M6PR, MACF1, MACROD1, MAD2L2, MAG, MAGEE2, MAGI1, MAGI2, MAGI3, MALL, MAN1A1, MAN2A2, MAN2B2, MANBA, MAOB, MAP2, MAP2K6, MAP3K1, MAP3K14, MAP3K3, MAP3K4, MAP4K1, MAPK10, MAPKBP1, MAPT, MARVELD3, MASP1, MAST3, MAST4, MATK, MATR3, MB, MBD4, MBNL1, MCCD1, MCMBP, MDGA2, MDM4, ME2, MED1, MED17, MEGF10, MEIS1, MEIS2, METTL3, MFNG, MGA, MGAT4D, MGLL, MICAL1, MICB, MID2, MIDEAS, MIOX, MIS18BP1, MKX, MLANA, MLKL, MMD, MMGT1, MMP16, MMP19, MMP7, MOB3C, MOGS, MOSMO, MPC1, MPHOSPH8, MPND, MPP3, MPPED2, MPRIP, MPST, MRE11, MRO, MRPL34, MRPL41, MRTFA, MSL2, MSN, MTA2, MTFR1L, MTG2, MTMR1, MTMR14, MTMR6, MUC5B, MVP, MXRA8, MYADM, MYCBP2, MYH9, MYO10, MYO1B, MYO1D, MYO1F, MYO1G, MYO1H, MYO5A, MYO6, MYO9A, MYOM3, MYORG, N4BP2L2, NAA20, NAA60, NAB1, NAB2, NADSYN1, NANP, NAP1L1, NAT8, NBPF8, NCEH1, NCF1, NCKAP1L, NCKAP5, NCLN, NCOA5, NCOR1, NCR3, NDC1, NDE1, NECTIN2, NEDD4L, NEMP1, NENF, NFATC1, NFATC3, NFIA, NHERF4, NHSL1, NICOL1, NIFK, NKAIN1, NKG7, NKRF, NKTR, NLRC5, NLRP1, NLRP10, NLRX1, NME6, NMI, NOL3, NOLC1, NOP58, NOP9, NOS3, NOTCH1, NOX4, NOX5, NPAS2, NPC1L1, NPDC1, NPEPL1, NPFFR1, NPM1, NPR3, NPRL2, NR2F2, NSMCE3, NSMF, NUB1, NUCLEOLIN, NUDT5, NUP153, NUP42, NUTM1, NXN, NXPE3, NYAP2, OASL, OCEL1, OGT, OLFM1, OLFM3, OPHN1, OR1L8, OR4K2, OR51F2, OR56A1, ORAI2, OSBP2, OSBPL10, OSBPL1A, OSBPL3, OSGEP, OSTC, OTOGL, OTOP3, OTUD7B, OTULIN, OTULINL, OXR1, P2RY10, P2RY8, P3H2, PABPC3, PABPC4, PACSIN3, PAG1, PAH, PAIP2, PAK4, PALM, PALM2AKAP2, PAPOLG, PARD3, PARN, PARP1, PARP10, PARP14, PARP8, PARVB, PARVG, PAWR, PAX9, PBDC1, PBLD, PCDHB11, PCDHGA3, PCDHGC4, PCED1B, PCGF5, PCLO, PCNX1, PCP4, PCSK5, PCSK7, PCYOX1, PCYT1A, PDAP1, PDCD1, PDE3B, PDE4A, PDE7A, PDE9A, PDGFRL, PDK2, PEA15, PER3, PERM1, PFKFB1, PFN1, PGA3, PGGHG, PGRMC2, PGS1, PHC3, PHETA1, PHF13, PHF21A, PHF3, PHYHIP, PHYKPL, PIGB, PIGG, PIGX, PIK3CD, PIK3CG, PIK3R5, PIKFYVE, PIM2, PIP5K1C, PIPOX, PITPNM3, PJA2, PKLR, PKM, PKNOX2, PLA2R1, PLAG1, PLCB2, PLCD3, PLD1, PLEKHA1, PLEKHA5, PLEKHA6, PLEKHH3, PLEKHO1, PLG, PLOD2, PLP2, PLPP5, PLPPR1, PLSCR4, PLXNC1, PNISR, PNMA6A, PNPLA3, POFUT2, POLDIP2, POLE3, POLR1F, POLR2G, POLR3B, POMGNT2, PPARA, PPFIBP1, PPHLN1, PPIB, PPM1L, PPM1M, PPP1R13B, PPP1R13L, PPP1R14C, PPP1R18, PPP1R9B, PPP2R2C, PPP2R3A, PPP2R3C, PPP2R5C, PPP3CC, PPT1, PPWD1, PRAMEF14, PRDM4, PREP, PREX1, PRF1, PRKAB1, PRKCB, PRKDC, PRKX, PRMT2, PRODH2, PROS1, PROSER2, PRPF38B, PRPF4, PRPF40A, PRPF8, PRR5L, PRRG2, PRSS56, PSD3, PSG11, PSG4, PSG6, PSIP1, PSKH1, PSMA1, PSMA3, PSMA7, PSMB9, PSMD6, PSME1, PSME3IP1, PSMG4, PSTPIP1, PTDSS1, PTGER1, PTGER2, PTGER4, PTGES2, PTH1R, PTK2, PTP4A2, PTPA, PTPN1, PTPN14, PTPN18, PTPN21, PTPN6, PTPN7, PTPRC, PTPRJ, PTPRQ, PTTG1, PXK, PYCARD, PYDC1, PYHIN1, PYROXD1, QPCTL, QSOX2, QTGAL, QTRT2, R3HDM1, RAB17, RAB33A, RAB33B, RAB37, RAB40B, RABEP1, RAC2, RAI14, RALA, RALYL, RAN, RAP1GAP, RAPGEF5, RAPGEF6, RASA3, RASAL1, RASAL3, RASSF1, RASSF2, RASSF7, RBBP7, RBFOX2, RBM12, RBM20, RBM25, RBM45, RBM8A, RBMX, RBMXL1, RBP4, RBP5, RBPJ, RBPMS, RBPMS2, RCBTB2, RCHY1, RCSD1, RDH12, RDX, REC8, REEP5, REXO2, RFK, RFLNA, RFLNB, RFT1, RFTN1, RFWD3, RFX5, RGCC, RGPD8, RGS1, RGS14, RGS19, RGS3, RGS9BP, RHBDF1, RHBDF2, RHOH, RIDA, RINL, RIOX2, RIPK2, RIPOR2, RNASE6, RNASEH2B, RNASET2, RNF115, RNF125, RNF138, RNF152, RNF167, RNF2, RNF208, RNF212B, RNF216, RNF26, RNF43, RNGTT, RNPEP, RNPS1, RO60, ROCK1, ROGDI, RP1L1, RPA2, RPAIN, RPL12, RPL21, RPL22L1, RPL23A, RPL30, RPLP2, RPN1, RPRD2, RPS11, RPS2, RPS24, RPS29, RPS6KA1, RPS6KA2, RPS6KA3, RPS9, RPTN, RRAS2, RRBP1, RRN3, RRP1B, RSPH3, RTL8B, RTL9, RTP4, RUNDC3B, RUNX3, RUSC1, RUSC2, RUVBL1, S100A16, S100PBP, S1PR1, S1PR4, SACK1D, SACM1L, SACS, SALL1, SAMD12, SAMD14, SAMD3, SAMHD1, SAMSN1, SASH3, SAXO6, SCAMP2, SCN1A, SCN2B, SCN4B, SCO2, SCPEP1, SDE2, SEC11A, SEC14L2, SEC22C, SEC24D, SECISBP2, SEL1L3, SELENOP, SELENOT, SELPLG, SEMA3F, SEMA5A, SEMA6C, SENP1, SENP6, SENP7, SERPINA12, SERPINA4, SERPINA5, SERPINA6, SERPINB12, SERPINB6, SERPINB7, SET, SETD7, SF3B2, SF3B3, SFPQ, SFT2D2, SFTPC, SFXN2, SGTB, SH2D1A, SH2D2A, SH2D3C, SH2D4A, SH3BGRL, SH3BP5L, SH3GL3, SH3PXD2B, SH3RF2, SH3TC1, SHANK2, SHANK3, SHB, SHC2, SHISA5, SHMT1, SHROOM2, SHROOM3, SHROOM4, SIDT1, SIGLEC8, SIT1, SKI, SKIC2, SKIDA1, SLAMF1, SLAMF6, SLBP, SLC10A2, SLC10A3, SLC12A9, SLC13A2, SLC13A3, SLC13A5, SLC15A1, SLC16A2, SLC16A6, SLC16A9, SLC17A6, SLC1A1, SLC20A2, SLC22A12, SLC22A13, SLC22A6, SLC22A7, SLC22A8, SLC24A3, SLC25A21, SLC25A48, SLC26A2, SLC28A1, SLC2A4RG, SLC30A7, SLC33A1, SLC34A1, SLC35A1, SLC35C1, SLC35H1, SLC36A2, SLC38A1, SLC39A10, SLC39A5, SLC44A1, SLC44A5, SLC4A4, SLC52A3, SLC5A12, SLC60A1, SLC66A3, SLC6A13, SLC6A19, SLC71A1, SLC75A1, SLC7A13, SLC7A6, SLC7A6OS, SLC8A1, SLCO1C1, SLF1, SLFN12, SLFN12L, SLFN13, SLMAP, SLTM, SMAP2, SMARCA5, SMARCD1, SMARCD3, SMG1, SMIM19, SMLR1, SMPDL3A, SMS, SMTNL2, SND1, SNRNP70, SNRPF, SNTA1, SNU13, SNX10, SNX20, SNX21, SNX22, SNX24, SNX6, SOCS1, SOCS4, SORBS1, SORBS3, SORCS1, SOSTDC1, SOWAHC, SOX12, SOX7, SP100, SP4, SP6, SPACA1, SPACA4, SPAG16, SPAG17, SPATA13, SPATA46, SPCS3, SPECC1, SPHK2, SPIN1, SPINT4, SPIRE1, SPN, SPOCK2, SPP2, SPPL2A, SPRR2G, SPTLC2, SPTSSA, SPX, SRARP, SREK1, SRPK1, SRSF1, SRSF10, SSB, SSBP4, SSR1, SSR2, ST14, ST3GAL2, ST6GAL1, ST6GALNAC1, ST8SIA4, STAMBPL1, STARD4, STAT4, STAT5A, STAT5B, STAT6, STEAP1B, STIM2, STK17B, STK31, STK32B, STK4, STOML3, STRIP2, STT3B, STUB1, STX18, STX19, STXBP1, SUB1, SUCLG1, SUN1, SUSD4, SWAP70, SYNDIG1, SYNE3, SYNGR1, SYNJ1, SYNPO2, SYPL2, SYT11, SYT17, SYT7, SYTL3, SYTL4, TAC1, TAC3, TACC2, TAF1, TAF1D, TAF5L, TAFA5, TAGLN2, TAGLN3, TAMALIN, TANC1, TANC2, TAP1, TAP2, TAPBP, TASOR, TBC1D10C, TBC1D12, TBC1D13, TBC1D2B, TBC1D9, TBX21, TBX3, TBXAS1, TCEA3, TCF21, TEAD3, TECTA, TENT5B, TEP1, TEX101, TFAP2C, TGM3, TGS1, THAP12, THAP5, THBS1, THEMIS, THOC5, THOP1, THPO, THRB, THY1, TIAL1, TIGIT, TIMP2, TIPE2, TIPRL, TKT, TLDC2, TLN1, TM4SF1, TM6SF1, TM7SF3, TMC8, TMED5, TMEM107, TMEM123, TMEM131L, TMEM132E, TMEM140, TMEM150C, TMEM156, TMEM174, TMEM179B, TMEM185B, TMEM204, TMEM216, TMEM218, TMEM223, TMEM243, TMEM37, TMEM39A, TMEM39B, TMEM43, TMEM70, TMEM86A, TMEM8B, TMOD2, TMPRSS11F, TMPRSS12, TMSB4X, TMX1, TMX3, TMX4, TNFAIP8, TNFRSF10A, TNFRSF10B, TNFRSF11A, TNFSF4, TNFSF8, TNKS, TNRC6A, TNRC6B, TNXB, TOM1L2, TOP2B, TOX, TP53, TP53I13, TP53I3, TPCN2, TPD52L1, TPK1, TPM3, TPR, TPST2, TRABD, TRABD2A, TRAF3, TRAF3IP3, TRAF5, TRAFD1, TRANK1, TRAPPC12, TRAT1, TRIM21, TRIM22, TRIM38, TRIM5, TRIM52, TRIM56, TRIM69, TRIP6, TRNP1, TRNT1, TRPC4, TRPC7, TRPM7, TRPV2, TRPV4, TSC22D3, TSEN15, TSPAN31, TSPAN32, TSPAN9, TSPYL2, TSSK4, TTC13, TTC14, TTC32, TTC39C, TTLL10, TTN, TUBA1C, TUBB, TULP4, TUT4, TWF2, TXLNG, TXNDC12, TXNIP, TYMP, TYRO3, UACA, UBA2, UBA7, UBASH3B, UBE2G2, UBE2L6, UBE2Z, UBR1, UBTD2, UBXN11, UGT2B17, UGT2B4, UGT2B7, UMOD, UNC13B, UNC5D, UNC79, UNC93A, UPF2, UPP2, USH1C, USH1G, USP1, USP10, USP11, USP19, USP2, USP24, USP39, USP47, UTRN, VAMP1, VAMP2, VARS2, VAT1, VCAN, VEGFB, VHL, VIM, VPS13B, VPS13C, VPS16, VRK2, VSIG10, VSNL1, VSTM4, VWA1, VWC2, WAS, WDR33, WDR36, WDR72, WDR75, WDR89, WHR1, WIPF1, WNK2, WNT2B, WNT5B, WRAP73, WT1, WWC1, WWC2, WWP1, WWTR1, XBP1, XCL2, XG, XPO5, XPO6, XRCC6, XRN2, XRRA1, YAP1, YARS1, YWHAH, ZAP70, ZBTB24, ZBTB25, ZBTB35, ZBTB37, ZBTB49, ZC3H18, ZC3HAV1, ZCCHC2, ZCCHC7, ZDHHC23, ZDHHC7, ZDHHC9, ZEB2, ZFAND1, ZFAT, ZFYVE9, ZHX3, ZIC5, ZMYND8, ZNF219, ZNF22, ZNF260, ZNF276, ZNF281, ZNF345, ZNF358, ZNF385D, ZNF395, ZNF398, ZNF462, ZNF512, ZNF521, ZNF536, ZNF559, ZNF561, ZNF641, ZNF664, ZNF699, ZNF711, ZNF740, ZNF746, ZNF790, ZNF804B, ZNF831, ZPR1, ZSCAN31, ZYG11A, ZZEF1
Column: jciinsight-11-201060-s339.xlsx-ST-32-Unnamed_1

Genes (916): AARS1, AARS2, ABCC3, ABCC5, ABHD17B, ABHD5, ABI1, ACAA1, ACAD10, ACAD8, ACOD1, ACOXL, ACP2, ACTG1, ACTL10, ACVRL1, ACYP1, ADA2, ADAM15, ADAMDEC1, ADAP2, ADCK2, ADCK5, ADIPOR1, ADNP, ADPRH, AFF4, AFG2A, AFTPH, AHI1, ALDH1A3, ALDOA, ALMS1, ANAPC1, ANGEL1, ANKRD13A, ANKRD18A, ANKRD22, ANKRD26, ANLN, ANXA1, ANXA11, AP1G1, APOC1, APOL4, APPBP2, ARF4, ARHGAP11B, ARHGAP33, ARHGEF39, ARK2N, ARL10, ARLN, ARPC1A, ARRDC3, ASNS, ASPHD2, ASS1, ATAD3A, ATAD5, ATF5, ATG13, ATP10A, ATP13A1, ATP6V1D, ATP6V1G1, ATP9B, AURKB, B4GALT1, B4GALT5, BATF2, BAZ1B, BCL10, BCOR, BDP1, BHLHE40, BLCAP, BLTP3A, BOP1, BRCA1, BRCA2, BRIP1, BRK1, BRME1, BROX, BSDC1, BTBD10, BUB1, BUB1B, BZW1, C1QC, C1R, C1S, C20orf96, C21orf58, C2CD4A, C5orf34, C9orf40, CACUL1, CAD, CALCOCO1, CAPNS1, CBX4, CCDC134, CCDC171, CCDC191, CCDC28A, CCDC88A, CCHCR1, CCL2, CCL7, CCL8, CCNA2, CCNDBP1, CCNE2, CCNF, CCNI, CCNJ, CCNO, CCSER1, CD209, CD300C, CD33, CD46, CD80, CDC25A, CDC25B, CDC42, CDC45, CDC6, CDC7, CDCA2, CDCA5, CDK2, CDKL5, CDT1, CDYL, CEACAM1, CEMIP, CENPH, CENPI, CENPT, CEP128, CEP152, CEP250, CEP295, CEP55, CEP89, CHAF1A, CHEK1, CHEK2, CHI3L1, CHMP1B, CHMP2B, CHRNA7, CHTF18, CILK1, CIP2A, CLCN3, CLDN7, CLEC16A, CLINT1, CLSPN, CMAS, CMKLR1, CMPK1, CMPK2, CNFN, CNNM2, CNOT10, CNOT8, CNTROB, COG4, COL22A1, COL27A1, COL7A1, COL8A2, COPB2, COX8A, COXFA4L3, CPAMD8, CPAP, CPEB2, CPEB4, CPNE8, CRCT1, CREBZF, CRELD2, CRNN, CROCC, CSDE1, CSKMT, CSTA, CTDSP2, CTPS1, CTSL, CTSZ, CUL3, CUL4B, CUL9, CXCL11, CXCL13, CXCL17, CYP27A1, DBF4B, DBR1, DCLK2, DCSTAMP, DCUN1D1, DDRGK1, DDX11, DDX51, DDX55, DDX6, DEDD2, DENND2C, DEPDC5, DGCR8, DHX37, DHX58, DIAPH1, DIAPH3, DIS3L2, DLEC1, DLL1, DNA2, DNAAF2, DNAJB1, DNAJB6, DNAJC14, DNAJC5, DNMT3B, DOCK7, DPH7, DSCC1, DSN1, DTL, DTX2, DTYMK, DUSP16, DZIP1L, E2F1, E2F7, E2F8, E4F1, ECPAS, ECT2, EDNRB, EEF2K, EIF3H, EIF4B, EIF4G2, EIF4H, EMILIN1, EML6, EMP1, EMP2, ENC1, ENG, ENO2, ENTPD6, EP400, EPHB2, EPS8L1, ERO1A, ERV3-1, ESCO2, ESYT2, ETFRF1, EXO1, EXOC3L1, EXOC4, EXOSC6, F11R, F3, FADS1, FAF1, FAM107B, FAM111B, FAM168B, FAM20A, FANCD2, FANCG, FARS2, FAT3, FBXO3, FBXO34, FBXO5, FBXW8, FCHO2, FGD2, FIGNL1, FIRRM, FMNL2, FOXI1, FOXM1, FOXO3, FOXO4, FPR3, FRMD8, FZD2, GABARAPL2, GALNT5, GAN, GAPVD1, GAS2L3, GAS6, GASK1B, GATC, GCC2, GEN1, GID8, GINS1, GINS4, GMNN, GNA15, GOLPH3, GPBP1L1, GPNMB, GPRIN1, GRPEL2, GSE1, GSKIP, GTF2A2, GTSE1, GUCD1, H1-1, H2AC11, H2AX, HAUS5, HAUS8, HBP1, HDAC5, HDAC6, HECA, HELLS, HERC2, HGH1, HHAT, HILPDA, HIPK1, HIRIP3, HIVEP2, HIVEP3, HJURP, HMBS, HMGXB3, HNRNPAB, HOOK3, HOPX, HOXD1, HPGD, HROB, HS3ST2, HSD11B1, HSD3B7, HSP90B1, HSPB1, HSPB8, HTRA4, ID3, IDI1, IDO1, IFI44L, IGFLR1, IKZF2, IL10, IL18, IL1RN, IL4I1, IL7, ILRUN, INCENP, ING5, INO80, INTS7, IPO9, IQCC, IQGAP3, IST1, ITCH, ITPKC, ITPRIP, JAKMIP2, JRK, KAT2A, KAT2B, KATNBL1, KCNK6, KCTD9, KDM4B, KDM5B, KIAA0232, KIF15, KIF18B, KIF22, KIF4A, KIFC1, KLF3, KLHDC2, KLHDC7B, KLHL24, KNTC1, KRAS, KRT13, KRT15, KRT16, KRT17, KRT19, KRT4, KRT6A, KRT78, KRT80, L3MBTL2, LACC1, LAG3, LAMA3, LARS2, LGALS3BP, LHFPL2, LIG1, LILRB4, LILRB5, LIPG, LMBRD1, LPCAT4, LRCH1, LRFN4, LRP1, LRP10, LRRC14, LRRC45, LSG1, MAB21L4, MAFF, MAL, MAMDC4, MAN1B1, MAP1LC3B, MAP2K3, MAPK3, MAPK6, MARCO, MARS2, MARVELD1, MBOAT2, MCF2L2, MCM10, MCM2, MCM3, MCM4, MCM7, MCM8, MDC1, MDN1, ME3, MED21, MEF2D, MELK, MFHAS1, MGME1, MIDN, MIOS, MKI67, MKNK2, MMADHC, MMS22L, MND1, MNS1, MOB2, MOCOS, MORN1, MOV10, MPHOSPH9, MPI, MPZL3, MRAS, MRNIP, MRPL36, MRPL49, MS4A14, MS4A4A, MSANTD2, MSC, MSH2, MSR1, MST1R, MTCL1, MTG1, MTHFD1L, MTM1, MUS81, MUTYH, MXD1, MXI1, MYBL2, MYO3B, NAA15, NACA2, NANS, NAPRT, NBPF11, NCAPD2, NCAPD3, NCAPG2, NCAPH, NDFIP1, NDUFB4, NECTIN4, NEK2, NET1, NFATC2IP, NHERF1, NIPAL3, NOL6, NOM1, NPEPPS, NPHP4, NPPC, NR1H3, NRBP2, NRP2, NSD2, NSF, NSUN7, NT5C2, NT5DC2, NUDCD1, NUP155, NUP160, NUP205, NUP62, NUP85, NUSAP1, NVL, ODAD3, OGFOD3, OLFML2B, ORC1, ORC6, OSBPL2, OSER1, OSR1, OVOL1, P4HTM, PABPC1L, PAN2, PANX1, PARP2, PASK, PCBP2, PCLAF, PCMTD1, PCNT, PCSK4, PDCD11, PDCD1LG2, PDPK1, PELI1, PER1, PEX19, PFAS, PFKFB2, PGCKA1, PGP, PHLDA1, PIDD1, PIGA, PIK3IP1, PIM1, PIP5K1A, PKMYT1, PKN3, PLA2G15, PLBD2, PLCB4, PLCH1, PLD3, PLEKHA4, PLEKHG4, PLEKHM1, PLIN3, PLK4, PLOD3, PLXNA1, PLXND1, PMM2, PNRC2, POC1A, POLA1, POLB, POLD1, POLE, POLQ, POLR1D, POLR1E, POLR2M, POP1, PPARD, PPL, PPM1A, PPP1CB, PPP1R2, PPP2CA, PPP2R2A, PPP4C, PPP4R1, PPP6C, PPRC1, PRC1, PRDM15, PRDX5, PRKCH, PRMT3, PRPF31, PRR11, PSCA, PTK6, PTPRH, PTPRM, PUM3, PUS1, QSOX1, QTRT1, RAB11FIP1, RAB14, RAB18, RAB1B, RAB21, RAB2A, RAB39A, RAB7A, RAD51, RAD54L, RADX, RALGDS, RALGPS2, RANGAP1, RB1CC1, RBL1, RBL2, RBM19, RBM47, RDH10, RDH13, RECQL4, RER1, REXO4, RFC3, RGL1, RGL3, RHCG, RHOT1, RHPN1, RIBC2, RIC8B, RIMKLB, RIOK3, RMDN3, RMND5A, RNF10, RNF103, RNF11, RNF145, RNF170, RNF223, RNF38, RNF39, RORA, RPL18, RPS6KC1, RPTOR, RRM2, RRP1, RRP9, RTL5, RTTN, RUFY4, S100A8, S100A9, S100P, SAC3D1, SAMD4B, SAMD9, SBDS, SCAPER, SCFD2, SCIMP, SCN3A, SCYL2, SDC3, SDK1, SDS, SEC31A, SENP2, SENP3, SERINC2, SERTAD3, SESN2, SETD1A, SH3GL1, SIGLEC1, SIGLEC7, SIRAL2, SKP2, SLC12A4, SLC12A6, SLC12A7, SLC16A8, SLC22A16, SLC25A22, SLC26A1, SLC38A10, SLC41A2, SLC45A4, SLC49A4, SLC4A2, SLC52A2, SLC60A2, SLC66A2, SLC68A1, SLC6A8, SLCO2B1, SLU7, SLX4, SMAGP, SMC2, SMG7, SMG9, SMIM14, SMTNL1, SMYD4, SNAI1, SNRNP25, SNX18, SPAG5, SPATA33, SPCS1, SPICE1, SPSB3, SPTLC1, SQSTM1, SRM, SRP9, SRRT, SRSF9, ST3GAL4, STAC2, STAU1, STAU2, STEAP4, STK11IP, STK36, STK38, STN1, STOML1, STRN, STS, STX5, SUGP2, SUMO1, SUMO2, SUSD6, SUZ12, SYAP1, SYT8, SZT2, TAB2, TACC3, TAF15, TAF1A, TAF1C, TAF3, TAF4B, TALDO1, TAX1BP1, TBC1D15, TBCEL, TBL2, TCF19, TCIM, TDRD6, TEDC2, TELO2, TGFBI, TICRR, TIMELESS, TIMM23B, TIPARP, TK1, TLE5, TM4SF19, TMC5, TMEM127, TMEM150B, TMEM201, TMEM268, TMEM38B, TMEM45B, TMEM63A, TMF1, TMPRSS11B, TNC, TNIP1, TNIP3, TOM1, TOMM40, TONSL, TOP1, TOP6BL, TOR3A, TP53INP1, TP53INP2, TPM4, TPT1, TRAF3IP2, TRAPPC9, TREM2, TRIM11, TRIM37, TRIM8, TRIO, TRIP13, TRMT44, TROAP, TRRAP, TSC22D4, TSG101, TSNAXIP1, TSPAN4, TSPYL1, TTC27, TTF2, TTI1, TTK, TTL, TTLL11, TTYH3, TUBB3, TUBE1, TUBGCP3, TUBGCP6, TUFT1, TXLNA, TXNRD1, TYMS, UAP1L1, UBAP1, UBC, UBE2H, UBE2K, UBE2R2, UFSP2, UGGT2, UGP2, ULK2, URB2, USP18, UTP14A, UTP18, VAC14, VAMP5, VDAC2, VPS26A, VPS37B, VPS4B, VSIG2, VTA1, WASF2, WDR26, WDR4, WDR62, WDR70, WDR76, WDR90, WIPI2, WRAP53, XPNPEP1, XRCC2, XXYLT1, YIPF4, YIPF6, YOD1, YPEL3, YPEL5, YWHAZ, ZBTB44, ZC3H11A, ZC3H8, ZFAND3, ZFAND5, ZFAND6, ZFP28, ZFYVE26, ZGRF1, ZNF117, ZNF142, ZNF236, ZNF296, ZNF324B, ZNF335, ZNF34, ZNF367, ZNF414, ZNF426, ZNF484, ZNF496, ZNF514, ZNF75A, ZNF785, ZNF852, ZNRF1, ZRANB1, ZSWIM9, ZW10, ZWINT
Column: jciinsight-11-201060-s339.xlsx-ST-33-Unnamed_1

Paper: PMC13313547 (part 2 of 2)
